Gene lists read by software from the paper's tables and supplementary files (Rummagene). Names were converted to human gene symbols, whatever the organism studied; row order is not kept.

Genes (10): ATP5PF F10 F11 F12 F2 F3 F5 F7 F8 F9
Column: v1.xml-2-Feature_index; ao6c07307_si_001.pdf-10-Feature_index

Genes (9): ATP5PF F10 F11 F12 F3 F5 F7 F8 F9
Column: ao6c07307_si_001.pdf-12-Feature_index

Genes (8): ATP5PF F10 F11 F3 F5 F7 F8 F9
Column: ao6c07307_si_001.pdf-14-Feature_index

Paper: PMC13737836
